Paper: PMC8451460
Source: Rummagene, which extracts columns of genes from supplementary tables. Genes are given as human symbols even where the study used another organism, and not in the table's order.

Column: KEPI_16_1834917.nxml--Gene
Caption: ≥2 and p ≤ 0.0001. The top 20 altered m6A peaks are listed in **Table 3**  The top 20 differently methylated m6A peaksC11orf96CSF1TMEM176BPTP4A3CHL1COL6A3CHI3L1PXDNIGFBP4RIMS1PTCHD4CABP7OCLNANKRD24ALS2CLHEY2FGF10
Genes (17): ALS2CL, ANKRD24, C11orf96, CABP7, CHI3L1, CHL1, COL6A3, CSF1, FGF10, HEY2, IGFBP4, OCLN, PTCHD4, PTP4A3, PXDN, RIMS1, TMEM176B
